Paper: PMC6557840 (part 7 of 7)
Gene lists read by software from the paper's tables and supplementary files (Rummagene). Names were converted to human gene symbols, whatever the organism studied; row order is not kept.

Column: 41598_2019_44924_MOESM2_ESM.xlsx-Protected_Day_of_Treatment-GeneSymbol
Caption: baseline gene expression values were unavailable and were imputed in a gender-specific manner (Fig. S**1**)  Supplementary Dataset 1
Genes (2034): IL33R, ARHGAP1, PCYOX1L, ADAP1, INO80E, SENP3, ZCCHC8, DNM3, AOPEP, HTD2, SWAP70, SCLY, FAM32A, PSTK, TMC8, PHC3, CNDP2, ASXL1, SESTD1, POMK, PDE5A, DGCR6L, NHSL2, FIBP, ZNF146, TAX1BP3, ZFR, PEX1, IMPDH2, FOXK1, ZNHIT1, SIRPB2, SETBP1, HM13, NFATC3, STEAP4, ANTKMT, P4HA1, OGA, MIB2, UBE2Q1, ZNF852, ZSCAN26, BRI3BP, CRLS1, MAML2, LLGL1, CD3D, CRACR2A, EWSR1, NPIPB5, ARF4, SUPT7L, GUK1, MRPS34, ABHD16A, SNX17, PRPF19, ARHGAP26, NEDD8, NAPG, TSR2, CDR2, PHF14, NDUFC2, PPP1R12B, RAP2A, ADAMTSL4, NOTCH2, CUZD1, CRISPLD2, SPECC1, CSTF2T, CNPPD1, LARGE1, SEC31B, ID3, WHR1, TCTN1, UIMC1, ABR, DAPK3, TMSB4X, PPP1R2, ADAR, CTNND1, STK11, C1QTNF6, RNF138, PER2, PTPN12, BHLHE40, CLTC, DDX23, ERVW-1, AMY2B, USP35, FAM120B, CBX5, TPM1, KRTCAP2, RBM28, PTTG2, GPR183, MDH1, PCYT2, ADM, DESI2, CAMLG, HLA-DPB1, ARFGEF2, POLE, LRRN2, HSD17B12, MIIP, ZFP36L2, ORMDL3, LYN, LCORL, MTCH2, PRKCB, NFE2L3, ITGAL, ZNF671, CUX1, VAPA, YIPF3, ICAM2, RFC4, TIMM29, ROGDI, UQCRC1, HACD2, CLC, TIMM13, CNOT6, BORCS7, GYPA, NCK2, SAMD12, NDUFB10, BCL7C, GIMAP7, PPP3CB, USP9X, SERPINB9, TSEN15, TP53INP2, ECI1, EIF2B1, ZNF367, ZBTB38, ANKRD52, ALG8, PFKL, RALGPS1, MT-CYB, GPATCH3, NUCB1, SPTAN1, TRAM2, PDZD11, ZNF827, HLA-DOA, ALDH2, NMD3, RPS19, NEURL4, PSME1, DNAH17, CCT3, SP110, WNK1, ZNF808, BMPR2, IKZF1, EMC1, POLR1E, DNAJB1, RAB5B, SUGP1, HEATR1, GPSM3, SLFN13, TBL1X, TBC1D1, BUD13, DSN1, GON4L, FBRS, STOM, ARFGEF1, C1GALT1, RWDD4, REST, SLC4A4, FCGBP, HMOX2, AIM2, C2CD3, CPD, AP4E1, DAAM1, CAPG, MTOR, HPGD, DUS3L, SNRPF, PI4KA, DBR1, CASC3, THYN1, MSN, POLR1A, E4F1, PDK1, DDOST, SUMO3, NF1, NASP, HDAC9, TNFSF14, BLVRB, SDHA, EOLA1, DEFA1, PSMB4, FMNL1, ZBTB17, EXOSC3, ENTPD4, MAGED2, RAP1GAP2, DOP1B, TINF2, MOB2, C12orf76, PRKACB, NME1, COPS8, USP11, TIGD7, NCBP2AS2, CREB5, DPCD, PRDX1, CABIN1, MRPS18A, LUZP1, SEC24D, PRELID1, B3GAT2, RBMXL1, GAPVD1, SEMA7A, TIMM50, DAB2, TUBGCP2, MS4A1, LAT2, SZT2, SDHB, PARP9, ARNT, EIF2AK2, SYT2, HELQ, PRPF31, ERN1, ZNF234, C19orf25, PARP4, ILF2, RPL36, B3GAT3, RMI1, CNTRL, RAB30, VMA22, AAMP, INSYN2B, RNF19B, IFIH1, WWC3, MTCL2, FBL, GABBR1, RBBP4, NCOR1, PUS3, PRPF8, HNRNPR, USP24, SRSF8, BRK1, TAS2R3, PALS1, PHB1, MCM2, TTI2, SLCO3A1, FAM50A, EP300, UXT, PLEKHA8, MYO5A, SNRPG, EPHA1, GGA3, CD46, MRPL50, ZNF407, TPM4, SLC7A6OS, DUSP16, CLIP1, SH3GLB2, BORCS6, EIF3B, SEC61A1, RASSF2, MYO9B, HNRNPA0, ARL2, SPARC, CS, TAPBP, TNFSF4, CETN2, DCUN1D3, PPIB, OBI1, VPS28, CSAD, PSMD4, SELENOH, CBR1, MPHOSPH8, ARLN, CARD6, BTBD6, GMPS, TAF12, CMIP, C1orf56, GLOD4, FUS, HAUS6, ATP6AP2, SYNJ1, NFATC2, ATF7, RBAK, SLC35E2B, SORL1, UBR3, MROH1, URB1, C1D, RPL18, ABCF3, MTFP1, ADI1, SAMD4B, DCAF7, ZNF552, NUP188, ATG2B, SLC25A38, DMXL2, SLC44A2, FCER1A, RPTOR, TLDC2, AAK1, PTPRJ, UCP2, OAS3, TXNL4B, DAD1, EIF4A3, YIPF6, ARF5, GGCT, PPP2R2B, H1-4, MTMR3, BCS1L, RPL18A, LPIN2, CDK4, VASP, RAB28, FBXL6, MXD4, PPP2R2A, NPIPB3, DUT, NDUFB7, RPS25, MTMR7, ZNF41, OXLD1, TLN1, CSNK1G1, AUTS2, GFPT1, C14orf119, MFNG, RFFL, GALNT4, USP6NL, VPS50, PUM1, KDELR3, ITGAX, CLP1, CUTA, MZT2B, LSM4, CD300E, PLAGL2, GPSM2, PRUNE2, SOD1, TFEB, XPO5, BRD4, MRPL51, ACOT13, RBM14, KMT2E, AUP1, PHF12, CACNB2, ARHGAP4, CDK5, MBD2, MLXIP, MUS81, SYNGAP1, IGBP1, MCRIP1, NBEAL2, TOMM20, BLTP3A, FDPS, RPL19, RPS19BP1, PCED1A, PRKAG1, ATP2B1, VPS13D, TCEAL8, ALKBH4, MED26, SNW1, BCL2L11, SNX19, ZZEF1, YEATS2, TERF2, CLTB, MED13L, BCL6, ATL2, ATP13A3, TANC2, FIP1L1, AVEN, KRAS, NUAK2, RBM10, HLA-DMB, PHYKPL, UTP20, TBC1D10C, CSNK2A2, SART3, SDF2, PPIA, DTX3L, RO60, S1PR3, PIGC, CBX3, RPS12, SNRNP200, TOMM5, TMED9, HACD3, PDCD6IP, IL27RA, CC2D2A, ADPRS, TUBD1, HNRNPA1, RPL35, C11orf21, ERC1, MIDEAS, MSH3, SIPA1L1, SPATA1, PARP14, NIPBL, MTIF2, C11orf98, WNT4, ACTB, ADIPOR2, BAZ2A, BUD23, COA8, TMX1, NPC1, POLH, NID1, GNPTG, MAP4, LMBR1, MPZL1, IFT57, PPP1R21, NEK9, EIF4E3, HOOK3, MTIF3, ELOVL1, HADHA, PAQR8, NUP155, VPS37B, EIF4G3, SIK3, PTK2B, ACP1, RALGAPB, RAB37, FAM219B, HNRNPA3, MYL6, XPNPEP3, SLC24A4, KDM1B, LIX1L, NPIPB12, NDUFAF3, ATF1, GTF2I, YY1AP1, SYPL1, CCDC57, MFAP1, ZFYVE21, COPZ1, AKAP8L, COQ6, PKNOX1, MTMR11, SLC25A44, CLOCK, ATP5MG, RASGRP2, USP20, RPLP0, TNRC6C, NDUFV2, BRD3, XYLT1, AVL9, HRH4, GNRH1, UBA1, ASXL2, RPL10, TAF4, CD72, TMEM41B, UGGT1, PSMD9, CYP2R1, STARD7, RAN, ACP5, TPCN1, STMP1, MDN1, DNAJC9, INTS7, LATS1, RBM33, RPS6KA4, YY1, EIF3D, DYSF, ATXN2L, TNS3, OSTM1, SPCS1, LAMB1, WDR45B, PCNX3, MEF2D, PHRF1, NFRKB, NCAPH2, ACO1, NUDT18, BAX, SRPK2, ASNSD1, HMGN1, MTA2, RAB14, SLC30A7, FUOM, HELZ, HTT, FUZ, FTO, ZNF43, LONP1, CLDN20, PRUNE1, ARMCX6, STAT2, VHL, GDE1, C15orf61, ZNF485, ELOVL5, CD38, ETHE1, EIF3I, BOD1, BORCS5, TAF11, UBE4B, RPL31, PLCG2, TKT, DARS1, KDM2A, ZCWPW1, PHB2, ZCCHC9, DNAJC16, NCOA2, METAP2, WASHC2C, SMCR8, CFAP20, SERBP1, RERE, GNS, MRPL23, APBB1, PIKFYVE, TUSC2, UBE2K, LBH, CD48, RELA, PGAM5, GNPTAB, KMT2A, NOC2L, LILRB2, PLXND1, ERI1, MMP25, DEF6, ZNF226, IRF4, PLXNA1, DEAF1, CTBP1, CCT5, JKAMP, TIMM44, NUP210, SF3B5, LMO4, PAPSS1, ANXA11, TEP1, TM9SF2, PXN, UQCRQ, CAMTA2, CTDNEP1, XRRA1, SIT1, SP4, MTMR12, RPF1, MRPL55, PGBD4, ACADVL, TMEM63A, LY86, CARMIL2, MSH2, MARF1, CDYL, PIEZO1, TPRA1, ATG14, CRKL, ZNF318, ZFYVE26, RAPGEF1, CTCF, YTHDF3, ABT1, RALGAPA2, TMEM165, ATP6V1E1, PIH1D1, PAQR7, CNOT1, ZNF687, DPP7, SART1, SUCO, BBC3, C1QBP, ALKBH7, CPSF7, PPIL3, NBPF9, UBE2S, TUBGCP3, PPP1R13B, SETD2, NPM1, TRNAU1AP, HMGN3, RPS7, H1-3, ZC3H7A, JMJD6, ZMYND19, CORO1A, ASB1, AP1G1, CCDC6, TMEM184B, RC3H2, APAF1, REL, RNF135, NAXE, EMC10, ZNF594, SIRT2, COA1, PPP2CB, MCM7, MYH9, P2RY13, MED14, ARHGAP31, TRIM66, MRPL43, CFAP70, TMEM223, MKNK2, TMEM45B, C3orf38, CCDC102B, GRHPR, CLN3, FAM216A, MZT2A, TAF7, FRG1, ATP6V1G1, TRRAP, HDGFL3, NCOA6, IGF2R, GAB3, S100A9, PIK3CG, TCAF2, KIAA0319, HMGCL, RAD21, BPNT2, TMCO1, KMT2D, PODXL, SSNA1, NXT1, ENTPD1, JAK3, ZNF304, CTSH, DENND4B, CHTF8, MRPL58, UROD, ARPC5L, RNF181, SLC2A1, TSC22D4, CDC14B, TCF25, STIM1, EP400, USP1, REEP3, CEP104, NFAM1, MAF, TPT1, FRMD4A, TNRC18, TMSB10, GOLM2, ZEB2, COQ8A, NPIPA1, LNPEP, MYOF, RPL13, RPS18, RDH13, IREB2, RSPH9, CSGALNACT1, RCBTB1, ARL6IP4, AHCYL1, DMXL1, N4BP1, KAT7, RPL24, ITPRIPL2, UFD1, SIN3A, LETMD1, USP45, RMP64, SMAP2, RBMS2, PHKA2, UQCR11, WNT7A, SUFU, IL15, RPS6KA5, UPF3A, JTB, DNAAF9, NUP160, WDR59, WIPI2, SERF2, SPSB2, BECN1, SLC27A3, PSMB10, DNAJA2, CD58, CLTA, DDX41, RCC1L, ATP11A, LHFPL2, RBM14-RBM4, SKI, ARHGDIB, TMEM50B, MRPS26, THAP12, ZNF496, EIF3K, SAMHD1, BTBD1, STRIP1, GATD3, PSMC1, ASF1A, SNX4, SOS2, AREL1, DMAC2, RFC2, ISCA2, CLN8, CAMK1, SIRPA, MBTPS2, MAU2, KLC4, PRRC2A, STAT3, OSMR, HTR2B, AMMECR1, SLC22A5, SMCO4, MTPN, WRAP53, UBAC1, DSC1, SLC25A28, RPL36AL, MAP3K5, SOWAHD, STK16, TIGD3, FLOT1, CX3CR1, P2RX7, ARPC1B, TAF6L, DDX47, GCNT7, MSR1, SPOPL, MARCHF2, SSH1, DCXR, GUSB, CHD7, ADARB1, TENM1, DEFA1B, ZNF480, WASF2, FLNA, CCT7, RABAC1, CETN3, HNRNPA1L2, KBTBD8, PARK7, CENPB, NXF1, BLTP1, ATP2A2, GPR141, GMFB, R3HDM2, MOB3C, CYFIP2, CLIC1, ALPK1, PLCH2, SIL1, DYNLL1, CLASP1, GSK3B, ARID3B, FNBP1L, ARID1A, APOOL, UBE2I, DPP8, EFNA4, SECISBP2L, TIMP2, RNF139, MAL, AMACR, NDUFAB1, RNF40, NFYB, CD63, ZNF585A, RBP7, GBF1, TMEM87B, RABEPK, MGAM, GANC, SLC12A6, MYO1D, ELP5, MRPL57, IFI35, ACACA, DENND3, OTUD7A, NINJ2, GEMIN6, FBXW5, MRPL21, HGSNAT, KCTD12, FIS1, PRMT2IP, STK38, PRDM5, UBE2M, OMG, SLC1A4, TMEM203, ABHD12B, GET3, AARS2, TSLIG3B, TMX2, UBE2W, TP53I13, CELF1, AIP, CHD8, ERP29, PGBD2, HNRNPC, RTL5, DDX54, ANKRD33B, VCF1, CD274, CGRRF1, MBD5, MKS1, HSPA8, MICAL1, MKLN1, HLA-DRB1, PAK2, AMIGO2, TBL3, ZNF22, RREB1, LMNB2, SIRT1, RPS9, GFER, LRRTM2, BRMS1, CBLL1, CAST, ZNF107, FZR1, COA4, CLCN5, GNAQ, EDEM1, SUGT1, UBE3B, LRP1, CD9, MOB3A, PHF21A, CDYL2, ZNF35, CAMKK2, GREB1L, MTSS1, MACROH2A1, ANKZF1, H2BC21, CCDC107, AKR7A2, TRAPPC12, CCDC127, UBXN7, MRGBP, CTSB, SGPP1, STUB1, SLC75A1, SARAF, MICU1, ARIH1, EIF4E, OGFR, LYST, SRCAP, EEIG1, PTCD1, DNAJB9, EXO5, OSGEP, MYL12B, RPS11, GNPAT, ALDOA, H6PD, SUPT6H, SYNRG, SETD3, NATD1, THOC6, TRAPPC2L, BLOC1S5, RIPK1, CNPY2, CREBZF, KIF22, ZNF540, ZNF544, ZMYND11, NSA2, PRPS1, CD4, FBXO6, LAMTOR1, TRANK1, PDCL3, KATNIP, BCL2, MMP24OS, PRKDC, FXR2, RNF5, GSS, ZCCHC17, DVL1, UBR4, ENO1, FKBP5, PSME4, MRPL54, AKAP11, ASF1B, CAPNS1, DDX49, KLF2, CYREN, EIF2B5, SVIL, NABP1, TADA3, PSME2, CMTM5, CCDC85C, ZFP62, MAPKAP1, ZFC3H1, FBXO28, SETD5, C5AR1, CSTB, H2AJ, SEMA4D, ATOX1, RBFA, INTS3, ECPAS, PITPNB, MCM3AP, TM9SF3, GNL1, CARD16, RPL14, IFRD2, FCHSD2, CEP68, BCAP31, CD247, SKAP2, UBN2, MTERF4, KAT6A, C3orf62, ATXN1L, ATP5PB, MED29, CRLF3, RNF213, MS4A14, PSMC3, SPTLC2, ZMAT2, SH2B3, PPP6C, WDFY2, EBNA1BP2, CEBPZ, LARP1, ZBTB45, CCL4, SLC23A2, SCRG1, RING1, BSCL2, C6orf47, LDLRAD4, WASHC2A, LMAN2, SIDT1, KLHDC3, FAM168A, FAM120A, FARSA, DOT1L, ARRDC2, ZNF217, CD68, UBQLN2, MADD, B3GALT6, GRAMD4, FBXL15, COL6A6, EPB42, ARF3, FBXW7, C1orf35, CRTAP, PTPN13, ABAT, MRE11, UBXN6, TOMM22, FOXN3, EEF1A1, DUSP23, PLEKHG4, GTF2A1, DOK2, TOP2A, PEX12, GPR155, ANKFY1, PDPR, TMEM167B, BABAM1, INO80B, GRAP, ZAP70, RPS3, CYB5R1, RIN3, ZKSCAN8, ESR1, METTL18, CBX1, PSMD8, UBE2Z, DIAPH1, TRMT10A, ZNF445, RNF38, IFNAR1, SH2D1A, RFTN2, FCN1, UNC45A, GAB2, PIK3IP1, USP38, EIF3G, MED11, KATNAL1, MEA1, SF3A3, INO80, GPKOW, EIF4EBP2, RPSA, ALYREF, SACS, NDUFV1, CZIB, THUMPD3, RABEP2, CBL, PIGO, BRAF, COA3, RNH1, ATF4, TRIM62, TMEM272, DNAH1, CHMP6, FKBP14, INPP5K, TCFL5, ZBTB22, HPCAL1, USP10, CEP70, ZNF141, PFDN5, GSKIP, LPIN1, RPL37A, DYNC1H1, ZNF331, TIMM17B, UFL1, ATP6V0B, ETFBKMT, SNUPN, MTMR2, COMT, CCDC121, BBIP1, CSF1R, SEC24A, CDK12, BOP1, RPL3, ADD1, SLC25A11, S1PR4, CFAP298, RPL41, ETFB, FKBP1A, TRIO, NME2, ATP5PF, RNF187, PML, ANPEP, CDC42EP3, MRPL32, CP, TRAPPC9, TAF10, ALG5, SMARCA4, SLC2A12, UQCRB, NXPE3, SWI5, SFT2D2, CASP3, RPL8, CDC42, SRPRA, MFSD11, POLR3GL, HDHD3, CCT2, TMEM9B, BICRAL, INO80D, DNAJC13, REV1, DEDD2, AKAP5, ANXA7, PARP15, KDM5B, ZNF592, PTPRE, MAP3K14, GLG1, MRPL39, HEG1, AFF1, GRWD1, PPIH, GFUS, GALNT10, ARHGEF11, KRI1, SREBF1, NDUFA7, POGLUT3, DDAH2, COX4I1, ZFAND2B, SMG1, KAT14, NADK, KPNA5, ANXA2R, ZHX1, PPP1R15B, PRRC2B, ZNF566, TMEM144, RPS10, VPS33B, ARPC3, ATXN1, PRDX5, CD5, EHMT2, ACP6, DAP, TRUB2, SLC48A1, ATP5PD, CCL3L3, DDX28, GON7, CCDC59, GTF3C4, DROSHA, TNRC6A, TMEM131L, PDPK1, TM9SF4, NAXD, PLEKHM1, NAIP, RPL9, RGS17, DENND1C, NSMCE1, UBP1, JMJD4, ATG2A, TSLIG3A, CHEK2, ABI3BP, RBM17, HMGXB4, PSMB9, KLHL9, ANAPC11, DNHD1, DKC1, REEP5, TUFM, UFC1, SDF4, SEC61A2, TRIP4, NOP10, PATL1, TRIM33, HDAC4, PRRC2C, RUBCN, C19orf53, RPL7, SEC31A, TLK1, SMARCE1, ARFGAP3, TMEM183A, MAD1L1, ARFGAP1, PPP4C, LGALS1, LTB, ST3GAL1, SLC15A2, PPA1, JPT1, DNAJA1, HNRNPH3, PALLD, ZFP36, NOTCH1, MAVS, GRAPL, ZMYM4, TSNAX, PXYLP1, SNX27, SEC23IP, ZNF155, HDGFL2, ESD, ARAP3, NLRP1, SF1, YBX1, SEPHS1, WBP11, RRP1B, CNPY4, GOLGA8B, ZNF706, TFCP2, TOP1, NSMCE3, TOP1MT, LARP4B, VAMP8, PLGLB1, REPIN1, AFF4, IL2RB, LTN1, ESRRA, SCPEP1, ZC2HC1A, E2F3, PGRMC1, FYTTD1, KLHL20, PTMA, RNF113A, APRT, NDUFB8, CD55, ZYX, GIMAP2, SUMO2, HPSE, PDZD2, MOB3B, SCYL2, IMP4, NCSTN, WDR46, NDUFA13, FBXO45, DOCK8, DELE1, NSUN5, PRPF4, SETD1B, AKNA, LPP, PLEKHM3, TNIP2, DRAP1, SERGEF, SH3BP5L, ANKRD17, ZCCHC14, R3HCC1, TRIM39, FBXL20, PKD1, ADAM17, ACAP1, CCDC22, VPS39, NREP, EEF1D, CDIPT, GSTP1, YJU2, LRRC40, FAU, EIF4H, SIN3B, IK, EBP, USP27X, STAMBP, TULP4, H2AC11, SERTAD1, CWF19L2, SMUG1, RASSF3, ALG10B, KCTD5, PHF23, UNK, SCAF4, GPBP1L1, KMT2B, NOP53, ULK1, CD69, OTUD4, TAF9, MTF1, TRAPPC8, TSPYL1, MRPL18, KIAA0319L, BST2, SLC50A1, SUPT16H, FNDC3B, KDM6B, UBXN1, RC3H1, POM121C, CD2BP2, FOXO1, MAPK13, UBASH3B, MYH11, CYTH2, B4GALT1, NKD1, YIPF2, MYLK, MEGF9, ABCA2, KCTD21, PEBP1, SERPINB8, EIF4G2, MIER1, UBN1, CALM3, EEF1G, HLA-DOB, MGRN1, FAM117B, CLEC1B, SEC61G, DNASE2, RUVBL2, PPP1R10, ATG4B, EIF4B, EPG5, CIAO3, RNF121, IDH3G, MNT, AHSA1, ARHGAP35, PIGX, TMEM208, DCP1A, ZBTB14, RIC8A, RCOR1, CCT8, CDK6, EIF4A1, ANKRA2, BTBD9, EPS15L1, SNRPB, UPRT, SHOC1, HBG2, SLF2, RPL32, SIK2, PTPN23, RSBN1, NDUFS6, EMP3, PNRC2, HSD17B8, FOXJ2, RESF1, ARID1B, RPL4, DEFA3, MRTO4, SLF1, SLC35B2, CREBBP, ATXN3, MAGEF1, HIPK2, CAMP, HERC2, RNF24, DENND6A, U2AF2, AK1, CIC, DHX58, SERTAD2, POLR2E, PTCD2, KBTBD4, GALT, CASP6, GNL3, NUMB, SMPD4, DEGS1, TRIM34, CSNK1G3, EZH2, DHPS, KCTD15, SSH2, NCOR2, FOSL2, PRDM10, NOSIP, VKORC1, RPL34, ZNF184, MED13, RAB1B, PRR5L, RPS28, EDF1, KIAA0825, APOBR, SRP9, TNFRSF25, SORT1, YPEL3, PEDS1, ZMAT3, ZDHHC4, BLCAP, POLR2F, CTNNBL1, TTL, SPG11, ATXN7L1, HDHD5, PDCL, YAF2, MYDGF, TNRC6B, NHLRC3, CASP2, HNRNPA1L3, CBFA2T3, ATG101, ZNF644, DDIT4, PIK3CB, KCNJ15, GPR107, C12orf57, MAD2L1BP, ATP5F1B, ZNF622, MOCS3, PDAP1, POLDIP2, FAABTP, GRPEL1, C6orf120, USP37, AKR1A1, SLC19A1, TRMT2A, TP53BP2, NPIPB13, WIPF1, ZNF10, ARID2, STK35, LAPTM5, BUD31, ALKBH2, MEPCE, EEF1B2, ABCC1, PHF8, RSL24D1, AGBL5, HMGB2, CAD, WTAP, TMEM205, PEX16, STAU1, SMG9, TET2, CNBP, SYNE3, ATL3, PHPT1, NR2C2AP, PIK3C2B, BACE1, RBM26, WDR83OS, ARHGEF7, LCK, PTRH2, ALG13, CSNK1G2, TRAPPC6B, RHOC, MRPS18B, ARHGAP17, RTN4, DDX60L, HIF1AN, ZNF181, PUM2, CARHSP1, LFNG, UNC50, MECP2, VPS72, CD82, RRP9, MCC, ATP5MC3, IQSEC1, AGA, FAM193A, POLR2A, TSPAN13, MBP, PANK4, TJAP1, RNF19A, NUDT16L1, IKZF3, SMARCC2, GASK1B, SMG7, MANF, DGKZ, HLA-E, MRPS23, PCNA, PPIG, AFG3L2, REPS2, USB1, ANGPT2, SPATA20, RPL10A, USF1, TTLL4, TBC1D23, GALNS, TMED1, KANSL2, HUWE1, RPS5, SRSF5, SF3A1, MAF1, AMFR, NFAT5, ACP3, LIMD1, TARS2, TSPO, UNC93B1, AKAP10, CAB39, RNF25, RPS6, APPL2, MPG, PADI2, FYB1, PCNX4, RNF111, ERAP1, PLEKHF2, CORO1C, HMG20B, SLC25A6, TPM3, RFX3, YTHDF2, CTBS, SCFD1, STOML2, MAFB, HMBOX1, PAN3, PPP1R11, PHACTR4, EML3, SH3BP5, ZNF66, BEX4, SLC39A7, CARD8, PACS1, DIP2A, MGAM2, AGO3, SCRN2, CFP, ATP5F1C, SDHAF1, ASH1L, LYSMD4, COPRS, GOSR1, EMC2, LENG8, CHD4, DCAF5, USP7, TIAL1, DHX16, MED12, CCS, PATL2, PRXL2A, PYCARD, BATF, RPS4X, ETV6, TMEM131, KIF1B, GUCY1A1, CCDC97, BEND4, SRRM2, CIB1, PHF10, CNP, INPP4A, JMJD1C, REV3L, FTSJ3, SAP30BP, LSM1, NEDD9, SLC25A5, KSR1, NTAN1, ZNF675, KYAT3, SPTY2D1, CDC40, PPP1R8, GNB1L, CLSTN1, PHF5A, GATAD2B, ITM2C, CTDSP2, FCER1G, SCAMP1, VIPR1, PICK1, IDS, TMEM121B, SNRPD3, RPL27A, ADRM1, CA1, UBR5, HAGH, RPL23, KDM3B, GDAP2, RPS20, TPRG1L, SHMT2, LST1, GLIPR1, LMTK2, BTG2, PPM1G, PRDX4, ATG4C, H2AC8, CHP1, APBB1IP, STK10, GALC, DIABLO, SMC6, PPFIA1, COPS3, ORMDL2, WDFY3, GOLGA1, ATP8B1, NCOA1, AQP3, RACK1, TIGIT, GORAB, ATP2B4, ABHD14B, CALHM6, NPIPB4, HRH2, MAST3, CR2, INPP5D, ESF1, ANXA2, PGAP2, MRFAP1L1, IPO13, FKBP8, VTI1B, CXXC1, C4orf33, SNRPN, ZNF25, SPSB3, RILPL2, CDC26, BAZ1B, SUSD6, CPT1A, ZNF264, EEF2, DOCK5, TSR3, APH1A, MED15, NDUFB11, DHX36, MYG1, FUCA1, MTRFR, CNOT3, CDC34, RAB22A, POU2F1, PLD1, DISC1, DCAF11, ATP5MC2, RHOB, PLXNB2, PRMT1, KMT2C, PNP, USP34, ATG4D, SNAPC5, DUS1L, PTPN1, RPL15, TRA2A, POLR1C, LCP2, TEX264, R3HDM1, RANBP1, SIPA1L3, NPEPPS, RPL6, KLHL29, RHOT2, TNKS2, GLO1, IRAK3, ZNF441, IKZF5, GTF2F1, CDC123, RASSF5, MAPRE2, ATIC, NAALADL1
